Source: Rummagene, which extracts columns of genes from supplementary tables. Genes are given as human symbols even where the study used another organism, and not in the table's order.

Genes (10): BBS9, C9, F3, TBL1XR1, ATP5PF, C12orf57, F2, F5, PLAC8, C7
Column: 41467_2025_60163_MOESM1_ESM.pdf-42-Atom_3

Paper: PMC12137549
